Gene lists read by software from the paper's tables and supplementary files (Rummagene). Names were converted to human gene symbols, whatever the organism studied; row order is not kept.

Genes (31): ITIH6, SLC9A6, SYP, FAM47B, MAGEE2, CUL4B, ZDHHC9, BRWD3, P2RY4, MAP3K15, UBE2NL, DRP2, GTPBP6, BEX4, ZNF711, SATL1, IL9R, NSDHL, MAP7D3, H2BW1, ASMTL, TMEM187, SAGE1, ATXN3L, VSIG4, SYTL5, UPF3B, AP1S2, ZCCHC13, ARSF, USP9X
Column: v1.xml-Table_3-Gene

Paper: PMC2872007
